Gene lists read by software from the paper's tables and supplementary files (Rummagene). Names were converted to human gene symbols, whatever the organism studied; row order is not kept.

Genes (15): CAAP1, TAGLN2, MET, CDKN1C, CXCR4, CCT5, HSPD1, RECK, CDON, HDAC4, CCND2, TP53BP2, BCL2L11, TIMP3, VEGFA
Column: biology-13-00743.nxml-Table_2-microRNAs

Paper: PMC11428722
